Source: Rummagene, which extracts columns of genes from supplementary tables. Genes are given as human symbols even where the study used another organism, and not in the table's order.

Genes (6): C2, C3, C4A, C5, C6, C7
Column: QUA-123-0.nxml--Notation

Paper: PMC9877715
